Source: Rummagene, which extracts columns of genes from supplementary tables. Genes are given as human symbols even where the study used another organism, and not in the table's order.

Genes (5): IL6, BAX, BCL2, GAPDH, TNF
Column: peerj-13-19799-s002.xlsx-Sheet1-Unnamed_1

Paper: PMC12318498
